Paper: PMC13604377
Gene lists read by software from the paper's tables and supplementary files (Rummagene). Names were converted to human gene symbols, whatever the organism studied; row order is not kept.

Column: v1.xml-Table_1-Gene-1
Genes (19): CHUK ERC1 IKBKB IKBKG IRAK1 KEAP1 NFKB1 NFKBIA NFKBIB RBCK1 RELA RIPK1 RNF31 TAB1 TANK TNF TNFRSF1A TRAF2 TRAF6
